Gene lists read by software from the paper's tables and supplementary files (Rummagene). Names were converted to human gene symbols, whatever the organism studied; row order is not kept.

Genes (46): RABAC1, PLEKHG6, MYH13, ANO8, CRAMP1, MUC5B, LILRA1, GNA15, TRIO, HOMER3, FASN, LRRC24, ADGRE2, OR6C4, KRABD3, TRPM2, GRK4, PHF21B, TBC1D2B, LRWD1, PRR5, CNTD1, CNTNAP1, MUC6, OR52I1, BCAR3, MAB21L4, TMEM151A, TRPV4, ORAI1, SWSAP1, VENTX, CACNA1G, ALDH3B1, SLX4, DIPK1B, ARHGAP8, TMEM150B, FSCB, UNC13D, OR2T12, CIZ1, TBATA, ANKMY2, SLC2A8, OR1L4
Column: v1.xml-Table_1-Genes

Paper: PMC12519448
